Paper: PMC12614311
Source: Rummagene, which extracts columns of genes from supplementary tables. Genes are given as human symbols even where the study used another organism, and not in the table's order.

Column: NIHMS2112530-supplement-Supplementary_Tables.xlsx-Supplementary_Table_S2-Genes
Genes (698): ABCA12, ABCA2, ABCB1, ABCD2, ABCG1, ABHD12B, ACACB, ACKR3, ACOT7, ACSL6, ACTR3C, ACTR6, ADAMTS20, ADAMTS4, ADAMTS5, ADGRF1, ADGRG6, ADORA1, AFMID, AGBL3, AGRN, AGTRAP, AHDC1, ALDH7A1, ALG13, ALG6, ANAPC4, ANKRD28, ANO2, APOL1, ARHGAP18, ARID1A, ARID2, ARL15, ARNT2, ASPH, ATG4C, ATG9A, ATG9B, ATN1, ATP5ME, ATP5PD, ATP5PO, ATP8A2, BANK1, BATF2, BATF3, BCAT1, BEST3, BMF, BMP2, BRD4, BRIP1, BTN3A1, C10orf88, C11orf68, C12orf42, C15orf40, C18orf63, C19orf12, C1QTNF1, C1QTNF7, C1S, C9, CACNA1C, CACNA1E, CACNA1S, CACNA2D1, CACNB2, CAMK4, CAMTA1, CAPS2, CARD8, CASQ2, CATSPERE, CBLN2, CCDC141, CCDC150, CCDC152, CCDC178, CCDC30, CCDC68, CCDC7, CCL14, CCL2, CCNI, CD160, CD34, CD44, CD83, CD93, CDC14B, CDH1, CDH23, CDIPT, CDK14, CDKN1A, CEBPD, CELSR3, CEP162, CEP290, CEP295, CEP57L1, CERS3, CES5A, CFAP20DC, CFAP410, CFLAR, CGN, CHD9, CHLSN, CLCN7, CLDN10, CLVS2, CMTR1, CNKSR2, CNTLN, CNTN1, CNTNAP1, COA1, COL21A1, COL25A1, COL26A1, COLEC10, COLGALT1, COMMD10, COMMD6, COPS7B, COTL1, CPB2, CPEB1, CPNE8, CPVL, CREBZF, CRISPLD1, CRY1, CRYZL1, CSF1, CSF1R, CSF2, CSF3, CSNK1A1, CSNK1G3, CTHRC1, CTSB, CTSK, CTSS, CUL4A, CWC27, CX3CL1, CXCL1, CXCL3, CXCL6, CXCL8, CYP4X1, CYSLTR2, CYYR1, DAB1, DAXX, DCT, DDAH1, DDX52, DDX60, DENND1B, DEPDC4, DGKQ, DIAPH3, DIPK1A, DLC1, DLG1, DMGDH, DNAI3, DNAJC15, DNM3, DOCK2, DPYD, DPYSL3, DROSHA, EBF1, EBF3, EBI3, EDIL3, EEF1B2, EFCAB3, EFNA1, EFNB1, ELAPOR1, ELAVL2, ELAVL4, EML6, ENAH, ENO1, ENSA, ENTPD6, ENTREP1, EPHA6, EPS15L1, EPS8, EPSTI1, ERGIC2, ERICH3, ERMP1, ESR1, ESR2, ESRRB, ETS1, EVI5, EXOC4, EXPH5, F2RL1, FABP6, FAM227B, FAM228B, FAR2, FARP1, FBXL17, FGD3, FGF10, FGF7, FHIT, FLI1, FLVCR2, FOXP2, FPGT-TNNI3K, FRMD3, FRMD4A, FSD1L, FSIP1, FTH1, FYB1, GABARAPL1, GABBR1, GALNT15, GIPC1, GLIPR1L1, GLRA3, GLRB, GNAT3, GPBP1, GPC3, GPHN, GPM6A, GPR137, GPR68, GPRC5B, GPRIN3, GPSM1, GRIK3, GTF2A2, GTF3C1, GUCY1A1, HACD4, HACE1, HAPLN1, HAPLN3, HELZ2, HERC6, HHLA1, HIC1, HIF3A, HLA-A, HLA-B, HLA-C, HLA-F, HOMER1, HPX, HS6ST3, HSCB, HSPA6, HTR4, ICAM1, ICOSLG, IGF2BP2, IKBKE, IKZF1, IL12RB2, IL1B, IL1RAP, IL32, IL36R, IL4I1, INHBA, INTS6, IRF1, ITGB4, ITPKC, ITSN2, JMJD6, JUNB, JUND, KAT2B, KATNBL1, KAZALD1, KCNN2, KCNN4, KCNQ3, KCTD11, KIAA0825, KIF20B, KIF26B, KIF6, KIFC3, KLF16, KY, LAMA2, LAMC2, LCORL, LDB2, LEKR1, LGALS3BP, LMO7, LOC102723996, LPAR6, LRCH1, LRFN2, LRG1, LRRC32, LRRC69, LRRC7, LRRIQ1, LRRN3, LRRTM3, LRTM3, LTB, LTN1, LUC7L3, LYST, LZTFL1, MACC1, MALRD1, MAP3K21, MARK2, MCF2L, MCTS1, MEAK7, MEI4, MEIKIN, METTL25, MGAT1, MICB, MICU2, MMD2, MMP15, MMP28, MOB3B, MOB3C, MPPED1, MROH9, MRPL1, MSC, MSH2, MSX1, MTIF3, MUC19, MX1, MYO1D, MYRFL, MYRIP, NAV2, NBEA, NCF2, NDST1, NDUFA5, NEDD9, NEGR1, NEK1, NEK11, NETO1, NFASC, NFIB, NFKB1, NFKB2, NFKBIA, NINJ1, NME7, NODAL, NOX4, NPY2R, NSMF, NTRK3, NUAK2, NUCKS1, NUP133, NUP153, NUP210, NXPE1, OLFM3, OSTC, P2RY6, P4HA2, PAG1, PAM, PAN3, PAPLN, PARD3, PCCA, PCDH1, PCDH12, PCDHA1, PCDHA11, PCDHAC1, PCDHAC2, PCDHGB5, PCM1, PDE11A, PDE1C, PDE4D, PDE9A, PDLIM4, PDZD4, PDZK1IP1, PEBP4, PGAP1, PGM5, PGR, PHF20L1, PHF24, PHF8, PHLDA2, PI15, PI4KA, PIK3CD, PIK3R6, PIN4, PIWIL2, PKD1L2, PKIG, PLA2G4C, PLAAT5, PLCB4, PLD3, PLEKHG5, PLEKHO2, PLXNA4, POLR1F, POLR3A, POR, POT1, POU2F2, POU2F3, PPFIA2, PPP2R2C, PPP6C, PRDM8, PRELP, PRIMPOL, PRKACB, PRKAR2B, PRKCE, PRR16, PRR5L, PTEN, PTGER3, PTP4A2, PTPN11, PTPN4, PTPRE, PWWP3B, PXDN, PXDNL, PXN, QKI, RAB1B, RABGAP1L, RANBP17, RAP1A, RB1, RBM34, RBPJ, RCAN2, REL, RELB, RELT, RFLNA, RGS3, RHBDF2, RIMS2, RIPOR2, RMDN2, RMP24, RND1, RNF135, RNF138, RNF180, RNGTT, ROBO1, RORA, RPH3A, RPL21, RPL23, RPL24, RPL26, RPL32, RPL34, RPL35, RPL37A, RPL39, RPL5, RPS15A, RPS24, RPS27A, RPS4X, RPS6KA5, RS1, RTKN2, RUNX1T1, S100A3, S100A8, SAMD4A, SAMD4B, SAT1, SBNO2, SCAI, SCARA5, SCN4B, SDC4, SDHAF3, SEC11A, SELENOP, SEMA3A, SERPIND1, SETD5, SHOC2, SIK3, SIM1, SIRPB2, SKOR2, SLAIN1, SLC10A7, SLC18A1, SLC26A7, SLC26A9, SLC2A12, SLC2A6, SLC30A8, SLC30A9, SLC35F4, SLC38A4, SLC38A7, SLC39A8, SLC45A2, SLC4A7, SLC5A1, SLC6A20, SLC7A2, SLC8A1, SLCO1B1, SLFN12L, SMARCAD1, SMIM10L1, SMIM14, SMS, SMYD3, SNRPE, SOCS1, SOCS3, SOCS5, SOD2, SORCS3, SOX7, SP140, SPAG6, SPARCL1, SPAST, SPATA21, SPATA7, SPEF2, SPHK1, SREBF1, SREK1, SSNA1, ST18, ST6GALNAC3, STARD6, STAU2, STK17A, STK32A, STMN2, STYX, SUFU, SULT1A1, SULT4A1, SUSD2, SVEP1, SYCP1, SYCP2L, SYT12, SYT16, SYVN1, TADA2A, TAF13, TAF1A, TAF4B, TAFA4, TAP2, TAPBP, TATDN2, TBCK, TCF12, TCIM, TEKT3, TEPSIN, TEX9, TGFBR3, TIAM1, TICAM1, TINAG, TLL1, TLR2, TM4SF1, TM7SF2, TM9SF2, TMA16, TMEM132A, TMEM161B, TMEM217, TMEM259, TMEM74, TMPRSS12, TNFAIP1, TNFAIP2, TNFAIP3, TNFRSF10B, TNFRSF4, TNFRSF6B, TNFSF10, TNIP1, TNIP3, TNPO1, TOX3, TP53, TPM1, TPT1, TPTE, TRABD2A, TRAF1, TRAF3, TRHDE, TRIM23, TRIM24, TRIM27, TRIM47, TRPM3, TRPV2, TSHR, TSPAN8, TSTD2, TTC39B, TTK, TTLL4, TXNDC16, UBD, UBE2E1, UGT3A1, ULK2, UNC5A, USB1, USH2A, USP33, USP46, UTP4, VAT1L, VAV3, VIT, VPS13A, VPS18, VWA8, VWDE, WARS1, WDR38, WWP1, XRCC4, ZBTB41, ZC3H12A, ZC3H12D, ZCCHC7, ZCWPW2, ZDHHC13, ZDHHC17, ZDHHC21, ZFP41, ZFYVE16, ZGRF1, ZMYND10, ZNF117, ZNF221, ZNF254, ZNF277, ZNF395, ZNF536, ZNF664-RFLNA, ZNF678, ZNF704, ZNF708, ZNF71, ZNF736, ZNF83, ZSCAN2

Column: NIHMS2112530-supplement-Supplementary_Tables.xlsx-Supplementary_Table_3-Inflammatory_Genes
Genes (785): A2M, ACKR3, ACKR4, ACVR1, ACVR1B, ACVR1C, ACVR2A, ACVR2B, ACVRL1, ADCY1, ADCY2, ADCY3, ADCY4, ADCY5, ADCY6, ADCY7, ADCY8, ADCY9, AKT1, AKT2, AKT3, AMH, AMHR2, ANGPT1, ANGPT2, ANGPT4, ARAF, AREG, ARRB1, ARRB2, ARTN, ATF2, ATF4, BAD, BCAR1, BDKRB1, BDKRB2, BDNF, BMP10, BMP15, BMP2, BMP3, BMP4, BMP5, BMP6, BMP7, BMP8A, BMP8B, BMPR1A, BMPR1B, BMPR2, BRAF, C1QA, C1QB, C1QC, C1R, C1S, C2, C3, C3AR1, C4A, C4B, C4BPA, C4BPB, C5, C5AR1, C6, C7, C8A, C8B, C8G, C9, CACNA1A, CACNA1B, CACNA1C, CACNA1D, CACNA1E, CACNA1F, CACNA1G, CACNA1H, CACNA1I, CACNA1S, CACNA2D1, CACNA2D2, CACNA2D3, CACNA2D4, CACNB1, CACNB2, CACNB3, CACNB4, CACNG1, CACNG2, CACNG3, CACNG4, CACNG5, CACNG6, CACNG7, CACNG8, CASP3, CASP8, CCL1, CCL11, CCL13, CCL14, CCL15, CCL16, CCL17, CCL18, CCL19, CCL2, CCL20, CCL21, CCL22, CCL23, CCL24, CCL25, CCL26, CCL27, CCL28, CCL3, CCL3L1, CCL3L3, CCL4, CCL4L1, CCL4L2, CCL5, CCL7, CCL8, CCR1, CCR10, CCR2, CCR3, CCR4, CCR5, CCR6, CCR7, CCR8, CCR9, CD14, CD27, CD4, CD40, CD40LG, CD46, CD55, CD59, CD70, CD80, CD86, CDC25B, CDC42, CFB, CFD, CFH, CFHR1, CFHR2, CFHR3, CFHR4, CFHR5, CFI, CHUK, CLCF1, CLU, CNTF, CNTFR, CPB2, CR1, CR1L, CR2, CRK, CRKL, CRLF2, CSF1, CSF1R, CSF2, CSF2RA, CSF2RB, CSF3, CSF3R, CSH1, CSH2, CTF1, CTSK, CX3CL1, CX3CR1, CXCL1, CXCL10, CXCL11, CXCL12, CXCL13, CXCL14, CXCL16, CXCL17, CXCL2, CXCL3, CXCL5, CXCL6, CXCL8, CXCL9, CXCR1, CXCR2, CXCR3, CXCR4, CXCR5, CXCR6, DAXX, DDIT3, DOCK2, DUSP1, DUSP10, DUSP16, DUSP2, DUSP3, DUSP4, DUSP5, DUSP6, DUSP7, DUSP8, DUSP9, EBI3, ECSIT, EDA, EDA2R, EDAR, EFNA1, EFNA2, EFNA3, EFNA4, EFNA5, EGF, EGFR, ELK1, ELK4, ELMO1, EPHA2, EPO, EPOR, ERBB2, ERBB3, ERBB4, EREG, F10, F11, F12, F13A1, F13B, F2, F2R, F2RL2, F2RL3, F3, F5, F7, F8, F9, FADD, FAS, FASLG, FGA, FGB, FGF1, FGF10, FGF16, FGF17, FGF18, FGF19, FGF2, FGF20, FGF21, FGF22, FGF23, FGF3, FGF4, FGF5, FGF6, FGF7, FGF8, FGF9, FGFR1, FGFR2, FGFR3, FGFR4, FGG, FGR, FLNA, FLNB, FLNC, FLT1, FLT3, FLT3LG, FLT4, FOS, FOXO3, GADD45A, GADD45B, GADD45G, GDF1, GDF10, GDF11, GDF15, GDF2, GDF3, GDF5, GDF6, GDF7, GDF9, GDNF, GH1, GH2, GHR, GNA12, GNAI1, GNAI2, GNAI3, GNAQ, GNB1, GNB2, GNB3, GNB4, GNB5, GNG10, GNG11, GNG12, GNG13, GNG2, GNG3, GNG4, GNG5, GNG7, GNG8, GNGT1, GNGT2, GRB2, GRK1, GRK2, GRK3, GRK4, GRK5, GRK6, GRK7, GSK3A, GSK3B, HCK, HGF, HRAS, HSPA1A, HSPA1B, HSPA1L, HSPA2, HSPA6, HSPA8, HSPB1, IFNA1, IFNA10, IFNA13, IFNA14, IFNA16, IFNA17, IFNA2, IFNA21, IFNA4, IFNA5, IFNA6, IFNA7, IFNA8, IFNAR1, IFNAR2, IFNB1, IFNE, IFNG, IFNGR1, IFNGR2, IFNK, IFNL1, IFNL2, IFNL3, IFNLR1, IFNW1, IGF1, IGF1R, IGF2, IKBKB, IKBKE, IKBKG, IL10, IL10RA, IL10RB, IL11, IL11RA, IL12A, IL12B, IL12RB1, IL12RB2, IL13, IL13RA1, IL13RA2, IL15, IL15RA, IL16, IL17A, IL17B, IL17C, IL17D, IL17F, IL17RA, IL17RB, IL17RC, IL17RE, IL18, IL18R1, IL18RAP, IL19, IL1A, IL1B, IL1R1, IL1R2, IL1RAP, IL1RN, IL2, IL20, IL20RA, IL20RB, IL21, IL21R, IL22, IL22RA1, IL23A, IL23R, IL24, IL25, IL26, IL27, IL27RA, IL2RA, IL2RB, IL2RG, IL3, IL31, IL31RA, IL32, IL33, IL33R, IL34, IL36A, IL36B, IL36G, IL36R, IL36RN, IL37, IL38, IL3RA, IL4, IL4R, IL5, IL5RA, IL6, IL6R, IL6ST, IL7, IL7R, IL9, IL9R, INHA, INHBA, INHBB, INHBC, INHBE, INS, INSR, IRAK1, IRAK4, IRF3, IRF5, IRF7, ITGAM, ITGAX, ITGB2, ITK, JAK2, JAK3, JMJD7-PLA2G4B, JUN, JUND, KDR, KIT, KITLG, KLKB1, KNG1, KRAS, LAMTOR3, LBP, LEP, LEPR, LIF, LIFR, LTA, LTB, LTBR, LY96, LYN, MAP2K1, MAP2K2, MAP2K3, MAP2K4, MAP2K5, MAP2K6, MAP2K7, MAP3K1, MAP3K10, MAP3K11, MAP3K12, MAP3K13, MAP3K14, MAP3K2, MAP3K20, MAP3K21, MAP3K3, MAP3K4, MAP3K5, MAP3K6, MAP3K7, MAP3K8, MAP3K9, MAP4K1, MAP4K2, MAP4K3, MAP4K4, MAPK1, MAPK10, MAPK11, MAPK12, MAPK13, MAPK14, MAPK3, MAPK7, MAPK8, MAPK8IP1, MAPK8IP2, MAPK8IP3, MAPK9, MAPKAPK2, MAPKAPK3, MAPKAPK5, MAPT, MASP1, MASP2, MAX, MBL2, MECOM, MEF2C, MET, MKNK1, MKNK2, MPL, MRAS, MSTN, MYC, MYD88, NCF1, NF1, NFATC1, NFATC3, NFKB1, NFKB2, NFKBIA, NFKBIB, NGF, NGFR, NLK, NODAL, NR4A1, NRAS, NRTN, NTF3, NTF4, NTRK1, NTRK2, OSM, OSMR, PAK1, PAK2, PARD3, PDGFA, PDGFB, PDGFC, PDGFD, PDGFRA, PDGFRB, PF4, PF4V1, PGF, PIK3CA, PIK3CB, PIK3CD, PIK3CG, PIK3R1, PIK3R2, PIK3R3, PIK3R5, PIK3R6, PLA2G4A, PLA2G4B, PLA2G4C, PLA2G4D, PLA2G4E, PLA2G4F, PLAT, PLAU, PLAUR, PLCB1, PLCB2, PLCB3, PLCB4, PLCG1, PLCG2, PLG, PPBP, PPM1A, PPM1B, PPP3CA, PPP3CB, PPP3CC, PPP3R1, PPP3R2, PPP5C, PREX1, PRKACA, PRKACB, PRKACG, PRKCA, PRKCB, PRKCD, PRKCG, PRKCZ, PRL, PRLR, PROC, PROCR, PROS1, PSPN, PTK2, PTK2B, PTPN5, PTPN7, PTPRR, PXN, RAC1, RAC2, RAC3, RAF1, RAP1A, RAP1B, RAPGEF2, RASA1, RASA2, RASGRF1, RASGRF2, RASGRP1, RASGRP2, RASGRP3, RASGRP4, RELA, RELB, RELT, RET, RHOA, RIPK1, ROCK1, ROCK2, RPS6KA1, RPS6KA2, RPS6KA3, RPS6KA4, RPS6KA5, RPS6KA6, RRAS, RRAS2, SERPINA1, SERPINA5, SERPINB2, SERPINC1, SERPIND1, SERPINE1, SERPINE2, SERPINF2, SERPING1, SHC1, SHC2, SHC3, SHC4, SOS1, SOS2, SPP1, SRC, SRF, STAT1, STAT2, STAT3, STAT5B, STK3, STK4, STMN1, TAB1, TAB2, TAOK1, TAOK2, TAOK3, TBK1, TEK, TFPI, TGFA, TGFB1, TGFB2, TGFB3, TGFBR1, TGFBR2, THBD, THPO, TIAM1, TICAM1, TICAM2, TIRAP, TLR1, TLR2, TLR3, TLR4, TLR5, TLR6, TLR7, TLR8, TLR9, TNF, TNFRSF10A, TNFRSF10B, TNFRSF10C, TNFRSF10D, TNFRSF11A, TNFRSF11B, TNFRSF12A, TNFRSF13B, TNFRSF13C, TNFRSF14, TNFRSF17, TNFRSF18, TNFRSF19, TNFRSF1A, TNFRSF1B, TNFRSF21, TNFRSF25, TNFRSF4, TNFRSF6B, TNFRSF8, TNFRSF9, TNFSF10, TNFSF11, TNFSF12, TNFSF13, TNFSF13B, TNFSF14, TNFSF15, TNFSF18, TNFSF4, TNFSF8, TNFSF9, TOLLIP, TP53, TRADD, TRAF2, TRAF3, TRAF6, TSLP, VAV1, VAV2, VAV3, VEGFA, VEGFB, VEGFC, VEGFD, VSIG4, VTN, VWF, WAS, XCL1, XCL2, XCR1

Column: NIHMS2112530-supplement-Supplementary_Tables.xlsx-Supplementary_Table_4-Control
Genes (91): ACTA2, ACTG1, ALDOA, ANXA1, ANXA2, ANXA5, ARHGDIA, ATP5F1A, ATP5F1B, BLMH, CDC37, CDSN, CFL1, CHD3, CS, DDX17, DES, ECM1, EEF1A1, EIF4A2, ENO1, EZR, GAPDH, GGCT, GNAI2, H1-1, H1-2, H2AC12, H2BC3, H4C1, HBB, HMGCR, HNRNPA1L2, HNRNPD, HNRNPUL1, HSPA1B, HSPA1L, HSPA8, HSPB1, INA, LMNA, LYZ, MDH2, MRPS31, MYL6, NACA, NIBAN2, NOP2, NUCLEOLIN, NXN, PABPC1, PABPC4, PARK7, PDIA3, PDIA6, PFN1, PGD, PRDX1, PRDX2, PRPH, PRSS3, PSMA6, RACK1, RNH1, RPL18, RPL31, RPL6, RPL8, RPS2, RPS3, RPS4X, RPS9, RPSA, SYNCRIP, TAOK1, TMEM109, TPM2, TUBA1C, TUBB, TUBB2B, TUBB4B, TUBB6, TXNDC5, UBA52, VAT1, VDAC2, VIM, WDR1, YWHAE, YWHAG, YWHAZ

Column: NIHMS2112530-supplement-Supplementary_Tables.xlsx-Supplementary_Table_4-LPS
Genes (164): ACTA2, ACTG1, ACTN1, ACTN2, ACTN4, ACTR2, ACTR3, AHNAK, ALDH2, ALDOA, ANXA1, ANXA2, ANXA5, APOC3, ARHGDIA, ATP1A1, ATP5F1A, ATP5F1B, BASP1, CANX, CAP1, CAPNS1, CAPZA1, CCT3, CCT8, CDSN, CFL1, CKAP4, CLTC, CTNNA1, DBN1, DDX17, DES, ECM1, EEF1A1, EFTUD2, EHD4, EIF4A2, ENO1, ENO3, EZR, FH, FKBP1A, FLNA, FLNB, FLNC, GAPDH, GAPDHS, GDI2, GNAI2, GPI, GSN, H1-1, H2AC12, H2BC3, H4C1, HADHA, HBA1, HBB, HNRNPA1L2, HNRNPA3, HNRNPU, HNRNPUL1, HSP90AA1, HSP90AB1, HSP90B1, HSPA1B, HSPA1L, HSPA2, HSPA5, HSPA8, HSPA9, HSPB1, HSPD1, ILF3, INA, IQGAP1, ITGA5, LDHA, LDHB, LMNA, LMNB1, LYZ, MARCKS, MDH2, MSN, MVP, MYH9, MYL12A, MYL6, MYO1C, NES, NONO, NOP2, NUCLEOLIN, P4HB, PABPC1, PABPC4, PDIA3, PDIA4, PDIA6, PFKP, PFN1, PKM, PLOD2, PLS1, PLS3, PPIB, PRDX1, PRKCSH, PRPH, PRSS2, PRSS3, PSMB6, RACK1, RARS1, RNH1, RPL10A, RPL11, RPL27, RPL36, RPL6, RPL7, RPL7A, RPL8, RPL9, RPLP2, RPN1, RPS15A, RPS2, RPS25, RPS3, RPS4X, RPS6, RPS9, RPSA, SERPINB9, SERPINH1, SLC25A3, SND1, SPTAN1, TCP1, TGM2, TKT, TLN1, TUBA1C, TUBB, TUBB2B, TUBB4B, TUBB6, TUBD1, TXN, TXNDC5, TXNRD1, UBA52, UPF1, VAT1, VCL, VCP, VDAC2, VIM, WDR1, YBX1, YWHAE

Column: NIHMS2112530-supplement-Supplementary_Tables.xlsx-Supplementary_Table_5-Gene_Symbol
Genes (1963): A2M, AAAS, AARS2, AASDHPPT, AASS, ABCB10, ABCB7, ABCB8, ABCC1, ABCD3, ABCE1, ABCF1, ABCF2, ABHD10, ABHD11, ACAA1, ACAA2, ACAD11, ACAD9, ACADM, ACADS, ACADSB, ACADVL, ACAT1, ACIN1, ACO2, ACOT13, ACOT2, ACOT7, ACOT8, ACOT9, ACOX1, ACP1, ACP6, ACSF3, ACSL1, ACSL3, ACSL4, ACSS1, ACTB, ACTC1, ACTN4, ACTR3, ADAR, ADD1, ADPRS, AFDN, AFG3L2, AGAP3, AGK, AGPS, AGRN, AHCY, AHNAK, AHNAK2, AIFM1, AIMP1, AIMP2, AK2, AK3, AK4, AK9, AKAP1, AKAP17A, AKR1B1, ALAS1, ALDH18A1, ALDH1A2, ALDH1B1, ALDH1L2, ALDH2, ALDH3A2, ALDH4A1, ALDH5A1, ALDH6A1, ALDH7A1, ALDH9A1, ALDOA, ALG1, ALG2, ALG5, ALG6, ALKBH1, ALKBH5, AMMECR1L, AMOT, AMY2A, ANAPC4, ANAPC7, ANGEL2, ANKHD1, ANKLE2, ANKRD17, ANP32A, ANXA2, ANXA5, ANXA6, AP1B1, AP1G1, AP2A1, AP2A2, AP2B1, AP2S1, AP3B1, APEX1, API5, APMAP, APOB, APOO, APOOL, APP, APRT, ARCN1, ARF3, ARF4, ARG2, ARGLU1, ARHGEF2, ARL10, ARL2, ARL6IP4, ARL6IP5, ARL8A, ARMC1, ARMC10, ARMCX3, ARPC2, ARPC5L, ARRB2, ASPH, ATAD1, ATAD2, ATAD3A, ATAD3B, ATG9A, ATIC, ATL3, ATP13A1, ATP1A1, ATP1B1, ATP1B3, ATP2A2, ATP5F1A, ATP5F1B, ATP5F1C, ATP5F1D, ATP5IF1, ATP5ME, ATP5MF-PTCD1, ATP5MG, ATP5MJ, ATP5PB, ATP5PD, ATP5PF, ATP5PO, ATP6AP1, ATP6V0A1, ATP6V0A2, ATP6V0D1, ATP6V1A, ATP6V1B2, ATPAF1, ATPAF2, AUH, AURKA, AURKB, BAG2, BAG6, BAIAP2, BANF1, BAZ1B, BCAP31, BCAR1, BCAT2, BCKDHA, BCKDK, BCL2L1, BCL2L12, BCL2L13, BCS1L, BID, BMS1, BPHL, BPNT2, BRD9, BRI3BP, BRIX1, BSG, BUB1B, BUB3, BUD23, BUD31, BYSL, BZW1, C11orf98, C19orf53, C1QBP, C1R, C1orf35, C2orf69, C3, C4A, C5orf15, C6orf89, C8orf82, CA5B, CACFD1, CACNG6, CAD, CALR, CALU, CAND1, CANX, CAP1, CAPRIN1, CAPZA1, CARNMT1, CARS2, CAT, CBLN1, CBR1, CBX2, CBX5, CC2D1A, CC2D1B, CCAR2, CCDC124, CCDC127, CCDC134, CCDC14, CCDC175, CCDC47, CCDC51, CCDC77, CCDC91, CCT2, CCT3, CCT4, CCT5, CCT6A, CCT7, CCT8, CDC27, CDC42, CDC42BPB, CDC5L, CDC6, CDC73, CDH2, CDK12, CDK5RAP1, CDK5RAP2, CDK5RAP3, CDK7, CDK9, CDKAL1, CDS2, CEBPZ, CENPF, CEP131, CEP135, CEP250, CEP290, CEP350, CEP57, CEP72, CEPT1, CFL2, CHAMP1, CHCHD2, CHCHD3, CHD4, CHDH, CHEK1, CHID1, CHP1, CIRBP, CISD1, CISD2, CKAP4, CKAP5, CKB, CKMT1A, CLCC1, CLCN3, CLIC1, CLPB, CLPP, CLPTM1L, CLPX, CLSTN1, CLTA, CLTC, CLYBL, CMAS, CMC2, CMSS1, CNOT1, CNP, CNPY3, COA1, COA3, COA6, COA7, COASY, COLGALT1, COMT, COPA, COPB1, COPB2, COPE, COQ3, COQ5, COQ6, COQ7, COQ8A, CORO1C, CORO7, COX11, COX15, COX18, COX4I1, COX5A, COX5B, COX6A1, COX6B1, COX6C, COX7A2, COX7A2L, COX7C, CP, CPD, CPNE2, CPNE3, CPOX, CPS1, CPSF6, CPSF7, CPT1A, CPT2, CPVL, CRACR2A, CRAT, CRKL, CROCC, CRTAP, CRYZ, CS, CSDE1, CSE1L, CSK, CSNK1A1, CSNK1E, CSNK1G3, CSTF2, CSTF3, CTNNA1, CTNNAL1, CTNNBL1, CTNND1, CTSA, CUX1, CYB5A, CYB5B, CYB5R1, CYB5R3, CYC1, CYCS, CYP20A1, CYP51A1, DAD1, DAG1, DAP3, DARS1, DARS2, DBN1, DBT, DCAKD, DCTPP1, DCXR, DDB1, DDOST, DDRGK1, DDT, DDX1, DDX17, DDX18, DDX21, DDX23, DDX27, DDX28, DDX39B, DDX3X, DDX41, DDX42, DDX47, DDX49, DDX5, DDX52, DDX55, DDX56, DECR1, DEK, DGKE, DGLUCY, DHCR24, DHCR7, DHODH, DHRS2, DHRS4, DHRS7, DHRS7B, DHTKD1, DHX15, DHX30, DHX40, DHX8, DHX9, DIABLO, DIAPH2, DIMT1, DIS3, DKC1, DLAT, DLD, DLST, DMAC2L, DNAJA1, DNAJA2, DNAJA3, DNAJB1, DNAJB11, DNAJB6, DNAJC10, DNAJC11, DNAJC13, DNAJC19, DNAJC3, DNAJC8, DNTTIP2, DOCK1, DPM1, DRG1, DSG2, DTYMK, DUT, DYNC1H1, DYNC2H1, DYNC2I2, DYNLRB1, EARS2, EBNA1BP2, ECE1, ECH1, ECHDC1, ECHS1, ECI1, ECI2, ECSIT, ECT2, EDF1, EED, EEF1A2, EEF1B2, EEF1D, EEF1G, EEF2, EEFSEC, EFTUD2, EIF1AY, EIF2S1, EIF2S2, EIF2S3B, EIF3A, EIF3B, EIF3CL, EIF3D, EIF3E, EIF3F, EIF3G, EIF3I, EIF3L, EIF3M, EIF4A1, EIF4A3, EIF4G1, EIF5A, EIF5B, EIF6, ELAC2, ELAVL1, ELMOD2, ELOA, ELOB, ELOVL4, EMC1, EMC10, EMC2, EMC3, EMC4, EMC7, EMC8, EMD, EMG1, ENDOG, ENO1, EPB41, EPB41L2, EPB41L3, EPHA2, EPHA7, EPHX1, EPRS1, ERAL1, ERAP1, ERCC1, ERCC2, ERCC3, ERGIC2, ERGIC3, ERI1, ERLIN2, ERMP1, ERO1A, ERP29, ERP44, ESRRB, ESYT1, ESYT2, ETF1, ETFA, ETFB, ETFDH, EXD2, EXOSC10, EXOSC9, EZR, F11R, FAF2, FAHD1, FAHD2B, FAM124B, FAM162A, FAM204A, FAM20B, FAM234A, FAM3C, FAR1, FARP1, FARS2, FARSA, FARSB, FASN, FASTKD1, FASTKD2, FASTKD3, FASTKD4, FASTKD5, FAU, FBL, FBXL20, FDX1, FDX2, FECH, FEM1B, FEN1, FGA, FH, FIBP, FIP1L1, FIS1, FKBP10, FKBP14, FKBP3, FKBP4, FKBP8, FLAD1, FLNA, FLNB, FLOT1, FLOT2, FMC1, FMR1, FN1, FNDC3A, FOXRED1, FRG1, FSAF1, FTSJ3, FUBP3, FUCA1, FUNDC2, FXN, FXR2, G3BP1, G3BP2, G6PD, GADD45GIP1, GALNT16, GALNT2, GANAB, GAPDH, GARS1, GART, GATB, GATC, GCAT, GCDH, GCSH, GDI2, GDPD1, GEMIN4, GET4, GFM1, GFM2, GGH, GK, GLA, GLB1, GLDC, GLG1, GLO1, GLOD4, GLRX2, GLRX3, GLRX5, GLS, GLT8D1, GLUD1, GLYR1, GNAI2, GNAQ, GNAS, GNL3, GNL3L, GNPAT, GOLGA2, GOLGA5, GOLGB1, GOLM1, GOLT1B, GOSR1, GOT2, GPAM, GPAT4, GPATCH1, GPC4, GPD2, GPHRA, GPI, GPT2, GPX1, GRHPR, GRPEL1, GRPEL2, GRSF1, GSPT1, GSR, GSTK1, GSTP1, GSTZ1, GTF2B, GTF2H2C, GTF2I, GTPBP10, GTPBP2, GTPBP3, GTPBP4, GTPBP6, GUF1, GYS1, H1-3, H2AC18, H2AX, H2AZ1, H2BC18, H2BC3, H3-4, H4C1, HACD3, HACL1, HACL2, HADH, HADHA, HADHB, HARS2, HAX1, HBA1, HCCS, HDDC2, HDHD2, HDHD3, HDHD5, HDLBP, HEATR1, HEATR3, HELLS, HERC2, HIBADH, HIBCH, HINT2, HIP1, HK1, HK2, HLA-A, HLA-C, HM13, HMGB1, HMGCL, HMMR, HMOX1, HMOX2, HNRNPA0, HNRNPA1, HNRNPA2B1, HNRNPA3, HNRNPAB, HNRNPC, HNRNPD, HNRNPDL, HNRNPF, HNRNPH3, HNRNPK, HNRNPL, HNRNPM, HNRNPR, HNRNPU, HNRNPUL2, HOMER1, HP1BP3, HPCAL1, HPCAL4, HS6ST2, HSCB, HSD17B10, HSD17B12, HSD17B4, HSD17B7, HSD17B8, HSDL1, HSDL2, HSP90AA1, HSP90AB1, HSP90B1, HSPA13, HSPA14, HSPA1B, HSPA4, HSPA5, HSPA8, HSPA9, HSPB1, HSPD1, HSPE1, HSPH1, HTATIP2, HTD2, HTRA2, HYOU1, IARS1, IARS2, IBA57, ICMT, IDE, IDH1, IDH2, IDH3A, IDH3B, IDH3G, IFFO1, IFRD1, IFRD2, IGF2BP1, IGF2BP2, IGF2BP3, IGF2R, IGSF3, IK, IKBIP, ILF2, ILF3, IMMT, IPO5, IQCB1, IQGAP1, IRS4, ISCA1, ISCA2, ISCU, ISG20L2, ISOC1, ISOC2, ITGA2, ITGA6, ITGAE, ITGB1, ITM2B, ITM2C, IVD, KARS1, KDELR3, KGD4, KHDRBS1, KHSRP, KIDINS220, KIF2A, KIF2C, KIF7, KLHDC4, KMT2E, KPNA2, KPNA3, KPNB1, KRAS, KRR1, KTN1, L2HGDH, LACTB, LAMB1, LAMB2, LAMP1, LAMP2, LAMTOR1, LAMTOR2, LAMTOR3, LAP3, LARP4, LARS1, LARS2, LBR, LCLAT1, LDHA, LDHB, LEMD3, LETM1, LIMA1, LIN7A, LMAN1, LMAN2, LMAN2L, LMBR1, LMNB1, LMNB2, LNPK, LONP1, LONP2, LPCAT1, LPCAT2, LPCAT3, LPGAT1, LRP1, LRPAP1, LRPPRC, LRRC59, LRRC8C, LRWD1, LSM14B, LSS, LTA4H, LUC7L, LUC7L3, LYAR, LYPLA1, LYPLA2, LYPLAL1, LYRM4, LYRM7, MACF1, MACROD1, MACROH2A1, MAGED1, MAGOHB, MAIP1, MAN1A1, MANF, MAP4K4, MAP7D2, MAP7D3, MAP9, MARCHF3, MARCKSL1, MARS1, MARS2, MASP1, MAST3, MAT2A, MATR3, MAVS, MBLAC2, MCAT, MCCC1, MCCC2, MCEE, MCM3, MCM5, MCM7, MCU, MCUB, MCUR1, MDC1, MDH1, MDH2, MDN1, ME2, MECP2, MECR, MED15, MED4, MED6, MESD, METTL15, MFF, MFGE8, MFN1, MFN2, MGARP, MGAT2, MGME1, MGST3, MIA3, MIB1, MICOS10, MICOS13, MICU1, MICU2, MIEF1, MIF, MIGA1, MIPEP, MIX23, MKI67, MKKS, MLEC, MLX, MMAB, MMGT1, MMUT, MOGS, MORF4L1, MORF4L2, MPC2, MPG, MPHOSPH10, MPP1, MPST, MRE11, MRFAP1, MRGBP, MRM3, MRPL1, MRPL10, MRPL11, MRPL12, MRPL13, MRPL14, MRPL15, MRPL16, MRPL17, MRPL19, MRPL2, MRPL20, MRPL21, MRPL22, MRPL23, MRPL24, MRPL27, MRPL28, MRPL3, MRPL32, MRPL33, MRPL37, MRPL38, MRPL39, MRPL4, MRPL40, MRPL41, MRPL42, MRPL43, MRPL44, MRPL45, MRPL46, MRPL47, MRPL48, MRPL49, MRPL50, MRPL51, MRPL52, MRPL53, MRPL54, MRPL55, MRPL57, MRPL9, MRPS10, MRPS11, MRPS12, MRPS14, MRPS16, MRPS17, MRPS18A, MRPS18B, MRPS2, MRPS21, MRPS22, MRPS23, MRPS24, MRPS25, MRPS26, MRPS27, MRPS28, MRPS30, MRPS31, MRPS33, MRPS34, MRPS35, MRPS5, MRPS6, MRPS7, MRPS9, MRRF, MRS2, MSH2, MSN, MT-CO1, MT-CO2, MT-CYB, MT-ND1, MT-ND5, MTARC1, MTARC2, MTCH1, MTCH2, MTDH, MTERF3, MTFMT, MTFP1, MTFR1, MTHFD1, MTHFD1L, MTHFD2, MTHFS, MTIF2, MTMR1, MTO1, MTRES1, MTREX, MTRFR, MTX1, MTX2, MTX3, MUL1, MXRA7, MYBBP1A, MYH10, MYH9, MYL6, MYO19, MYO1B, MYO1C, MYO1D, MYO6, NAA40, NACA, NADK2, NAMPT, NAP1L1, NARS2, NAT10, NAXE, NBAS, NCAPD2, NCBP1, NCBP2AS2, NCKAP1, NCLN, NCR3LG1, NCS1, NCSTN, NDC1, NDRG3, NDUFA10, NDUFA11, NDUFA12, NDUFA13, NDUFA2, NDUFA3, NDUFA5, NDUFA6, NDUFA8, NDUFA9, NDUFAB1, NDUFAF1, NDUFAF3, NDUFAF4, NDUFAF5, NDUFAF7, NDUFB1, NDUFB10, NDUFB11, NDUFB3, NDUFB5, NDUFB6, NDUFS1, NDUFS2, NDUFS3, NDUFS4, NDUFS5, NDUFS6, NDUFS7, NDUFV1, NDUFV2, NDUFV3, NEDD8, NEK9, NELFA, NENF, NFS1, NFU1, NGRN, NHERF2, NHP2, NIFK, NIPSNAP1, NIPSNAP2, NIPSNAP3A, NKAP, NLN, NLRX1, NME2, NME3, NME6, NNT, NOA1, NOC4L, NOL11, NOLC1, NOMO2, NONO, NOP56, NOP58, NOSIP, NPEPPS, NPLOC4, NPM1, NPTN, NR2F6, NRBP1, NSDHL, NSF, NSUN2, NSUN5, NT5C3A, NT5DC2, NT5DC3, NTHL1, NTPCR, NUCB1, NUCB2, NUCLEOLIN, NUDT12, NUDT19, NUDT9, NUFIP2, NUMA1, NUP107, NUP133, NUP155, NUP160, NUP205, NUP210, NUP214, NUP37, NUP54, NUP62, NUP85, NUP93, NUP98, NXF1, OAT, OBSL1, OCIAD1, OCRL, ODF2, OGDH, OGDHL, OPA1, OR5AC2, ORC2, ORC5, OS9, OSBP, OSBPL3, OSTC, OXA1L, OXCT1, OXNAD1, OXSM, P3H1, P3H3, P4HB, PA2G4, PABPC1, PABPC4, PACC1, PAFAH1B2, PAFAH1B3, PAICS, PARD6B, PARK7, PARP1, PARP2, PARS2, PBLD, PC, PCBP2, PCCA, PCCB, PCK2, PCM1, PCMT1, PCNT, PCYOX1, PCYT1A, PDCD11, PDCD4, PDCD6IP, PDE12, PDHA1, PDHB, PDHX, PDIA3, PDIA4, PDIA5, PDIA6, PDK1, PDK2, PDK3, PDP1, PDPR, PDSS1, PDSS2, PEDS1, PES1, PET100, PEX10, PEX3, PFKM, PFN1, PGAM1, PGAM5, PGK1, PGRMC1, PGRMC2, PGS1, PHB1, PHB2, PHF6, PHGDH, PHIP, PI4K2A, PIGG, PIGK, PIGS, PIGT, PIGU, PIK3R4, PISD, PITRM1, PKM, PKMYT1, PKN1, PKN2, PLA2G15, PLCB3, PLD6, PLEC, PLG, PLOD1, PLOD2, PLOD3, PLS3, PLXNB2, PMAIP1, PMPCA, PMPCB, PNKD, PNO1, PNPLA6, PNPT1, PODXL, POFUT1, POGLUT3, POLDIP2, POLG, POLG2, POLR2E, POLR2L, POLRMT, POMK, PON2, POP7, POR, PPA1, PPA2, PPIA, PPIB, PPIC, PPIF, PPIL2, PPIL4, PPME1, PPOX, PPP1CA, PPP1R10, PPP2R1A, PPP2R1B, PPP2R3B, PRAF2, PRC1, PRCP, PRDX1, PRDX2, PRDX3, PRDX4, PRDX5, PRDX6, PREPL, PRG4, PRIM1, PRKACA, PRKAR2A, PRKCSH, PRKD1, PRKDC, PRMT1, PROCR, PRORP, PRP4K, PRPF19, PRPF31, PRPF38B, PRPF4, PRPF40A, PRPF8, PRPS1, PRRC2A, PRRC2C, PRXL2A, PSAP, PSAT1, PSIP1, PSMA1, PSMA5, PSMA6, PSMA7, PSMB3, PSMB6, PSMC5, PSMC6, PSMD11, PSMD12, PSMD3, PSMD8, PSME3, PSPC1, PTBP1, PTCD2, PTCD3, PTDSS1, PTGES2, PTGR3, PTK7, PTPN1, PTPRF, PTRH2, PUF60, PUS1, PUSL1, PWP2, PXK, PXMP2, PYCR1, PYCR2, QARS1, QRSL1, QSOX2, RAB10, RAB11B, RAB11FIP1, RAB12, RAB14, RAB18, RAB1A, RAB1B, RAB21, RAB23, RAB24, RAB27A, RAB29, RAB2A, RAB3C, RAB43, RAB4A, RAB5A, RAB5B, RAB5C, RAB6A, RAB7A, RAB8A, RAB9A, RABAC1, RACK1, RAE1, RALA, RALB, RALGAPB, RAN, RANBP2, RANGAP1, RAP1A, RAP2A, RARS1, RARS2, RBBP4, RBFA, RBM15, RBM25, RBM39, RBM8A, RBMX, RBMX2, RCC1, RCC1L, RCC2, RCN1, RCN2, RCOR3, RDH11, RDH13, RDX, RETSAT, RFC4, RFT1, RHBDD2, RHEB, RHOC, RHOG, RHOT1, RHOT2, RIDA, RIF1, RINT1, RMDN1, RMDN3, RMND1, RNF168, RNF17, RNF25, ROS1, RPA1, RPA3, RPF2, RPL10, RPL10A, RPL11, RPL12, RPL13, RPL13A, RPL14, RPL15, RPL17, RPL18, RPL18A, RPL19, RPL21, RPL22, RPL22L1, RPL23, RPL23A, RPL24, RPL26, RPL27A, RPL3, RPL30, RPL31, RPL32, RPL34, RPL35, RPL35A, RPL36, RPL36AL, RPL37A, RPL38, RPL4, RPL6, RPL7, RPL7A, RPL7L1, RPL8, RPL9, RPLP0, RPLP1, RPLP2, RPN1, RPN2, RPP40, RPS10, RPS11, RPS12, RPS13, RPS14, RPS15A, RPS16, RPS17, RPS18, RPS19, RPS2, RPS20, RPS23, RPS24, RPS25, RPS26, RPS27, RPS28, RPS3, RPS3A, RPS4X, RPS5, RPS6, RPS7, RPS8, RPS9, RPSA, RPUSD3, RPUSD4, RRBP1, RRM1, RRP15, RRP8, RRS1, RSL1D1, RSU1, RTN4, RTN4IP1, RTRAF, RUVBL1, RUVBL2, RYR1, S100A10, S100A13, SAAL1, SACM1L, SAFB2, SAMD11, SAMM50, SAP30BP, SARAF, SARM1, SARNP, SARS2, SART1, SCAF1, SCAMP1, SCAMP2, SCAMP3, SCARB2, SCFD1, SCFD2, SCO2, SCP2, SCPEP1, SDF4, SDHA, SDHAF2, SDHB, SDHC, SDR39U1, SEC11A, SEC22B, SEC61A1, SEC61B, SEC62, SEC63, SEH1L, SELENOF, SEPTIN2, SEPTIN8, SEPTIN9, SERBP1, SERPINC1, SERPINH1, SET, SETD2, SETD7, SETDB1, SF3A1, SF3A3, SF3B1, SF3B2, SF3B3, SF3B6, SFPQ, SFSWAP, SFT2D3, SFXN1, SFXN2, SGPL1, SGTA, SHMT2, SIN3B, SIRT3, SLBP, SLC12A9, SLC16A1, SLC1A5, SLC23A2, SLC25A1, SLC25A10, SLC25A11, SLC25A12, SLC25A13, SLC25A17, SLC25A19, SLC25A20, SLC25A21, SLC25A22, SLC25A24, SLC25A26, SLC25A3, SLC25A4, SLC25A40, SLC25A5, SLC25A6, SLC27A4, SLC2A1, SLC30A9, SLC35A4, SLC35B2, SLC35C1, SLC35E1, SLC35F2, SLC38A2, SLC39A14, SLC3A2, SLC5A6, SLC7A5, SLIRP, SMAD2, SMARCA4, SMARCA5, SMC2, SMC3, SMCHD1, SMCO2, SMIM12, SMNDC1, SMOC1, SMPD4, SMU1, SND1, SNIP1, SNRNP200, SNRNP40, SNRNP70, SNRPA, SNRPA1, SNRPB, SNRPD1, SNRPE, SNTB2, SNW1, SNX1, SNX9, SOAT1, SOD2, SON, SPCS2, SPCS3, SPG7, SPIN3, SPR, SPRYD4, SPRYD7, SPTAN1, SPTBN1, SPTLC1, SPTLC2, SQLE, SREK1, SRM, SRP14, SRP68, SRP9, SRPK1, SRPRA, SRPRB, SRRM1, SRSF11, SRSF4, SRSF7, SSB, SSBP1, SSR1, SSR3, SSR4, SSRP1, SSX2IP, ST13, STAU1, STBD1, STEAP3, STEEP1, STIM1, STIP1, STOML2, STRN3, STT3A, STT3B, STX12, STX3, STX4, STX5, STX7, STXBP3, SUB1, SUCLA2, SUCLG1, SUCLG2, SUGCT, SUGP2, SUPT16H, SUPV3L1, SURF1, SURF4, SYMPK, SYNCRIP, SYNE2, SYNJ2BP, SYPL1, TACO1, TAF15, TAGAP, TALDO1, TAMM41, TAP1, TARDBP, TARS2, TBL2, TBL3, TCEANC2, TCERG1, TCOF1, TCP1, TDRKH, TECR, TEFM, TFAM, TFB1M, TFB2M, TFRC, THEM6, THNSL1, THOC2, THYN1, TICAM2, TIMCC, TIMM10, TIMM13, TIMM17A, TIMM17B, TIMM22, TIMM23, TIMM44, TIMM50, TIMM8B, TIMM9, TIMMDC1, TKT, TM9SF2, TM9SF3, TMA16, TMBIM6, TMCO1, TMED10, TMED2, TMED4, TMED5, TMED9, TMEM11, TMEM126A, TMEM126B, TMEM147, TMEM160, TMEM165, TMEM214, TMEM223, TMEM33, TMEM41A, TMEM43, TMEM65, TMEM70, TMF1, TMLHE, TMPO, TMTC3, TMX1, TMX2, TMX3, TMX4, TNKS, TNPO1, TOMM20, TOMM22, TOMM40, TOMM5, TOMM6, TOMM7, TOMM70, TOP1, TOP2A, TOP2B, TOR1A, TOR1AIP1, TP53, TPD52L2, TPI1, TPM3, TPP2, TPR, TPST1, TPX2, TRA2A, TRABD, TRAP1, TRIM21, TRIM23, TRIM24, TRIM28, TRIP12, TRMT10C, TRMT11, TRMT112, TRMT2B, TRMT5, TRMU, TRNT1, TRRAP, TRUB2, TSFM, TSN, TSPO, TSR1, TSR3, TST, TTC19, TTK, TTN, TUBA1B, TUBA4A, TUBB, TUBB3, TUBG1, TUBGCP2, TUFM, TWNK, TXN, TXN2, TXNDC12, TXNDC16, TXNDC5, TXNRD1, U2AF1, U2AF2, U2SURP, UBA1, UBAC2, UBAP2L, UBC, UBE2J1, UBIAD1, UBTF, UBXN4, UCHL1, UCHL5, UFL1, UFSP2, UGGT1, UHRF1, UPF1, UPF3B, UQCC1, UQCC2, UQCC6, UQCR10, UQCR11, UQCRB, UQCRC1, UQCRC2, UQCRFS1, UQCRQ, URB1, USO1, USP10, USP22, USP39, USP54, USP9X, UTP14A, UTP18, UTP4, VAMP2, VAMP7, VAPA, VAPB, VARS2, VAT1, VCAN, VCP, VDAC1, VDAC2, VDAC3, VIM, VIRMA, VKORC1L1, VMA21, VPS35, VRK1, VWA8, WARS1, WARS2, WDR12, WDR18, WDR26, WDR6, WHR1, WRAP53, XPNPEP3, XPO1, XRCC5, XRCC6, XRN2, XXYLT1, YARS1, YARS2, YBX3, YIF1B, YIPF5, YME1L1, YRDC, YWHAB, YWHAE, YWHAQ, YWHAZ, ZC3H11A, ZC3H15, ZCCHC17, ZCCHC8, ZMPSTE24, ZNF207, ZNF254, ZNF326, ZNF593, ZW10, ZYG11B
